Paper: PMC12708286
Source: Rummagene, which extracts columns of genes from supplementary tables. Genes are given as human symbols even where the study used another organism, and not in the table's order.

Column: Table2.xlsx-model_genes-S2_The_genetic_information_contained_within_all_models
Genes (28): PMAIP1, ACADS, VPS13D, ACSS3, SDSL, PPIF, ACSF2, HIBADH, NIPSNAP3B, MGST1, PC, SFXN2, GFER, OXCT1, CKMT2, ALDH4A1, ETFDH, GSR, KMO, AIFM2, SFXN1, PNKD, IMMP2L, EPHX2, ARMCX1, HINT3, DHRS7B, SIRT3
